Paper: PMC10622227
Gene lists read by software from the paper's tables and supplementary files (Rummagene). Names were converted to human gene symbols, whatever the organism studied; row order is not kept.

Column: IJU5-6-440-s001.docx-0-Gene
Caption: MSI and TMB, with 16.4 mutations per megabase. Multiple gene mutations were observed (Table **S1**)  Table S1  Click here for additional data file
Genes (18): ATM BAP1 CDKN2A CUL3 DIS3 ERBB2 FGFR2 FUBP1 IRF4 JAK2 LTK MAP3K1 PIK3C2G PIK3CB PTCH1 TGFBR2 TP53 ZNF217
